Paper: PMC8654319
Gene lists read by software from the paper's tables and supplementary files (Rummagene). Names were converted to human gene symbols, whatever the organism studied; row order is not kept.

Column: 7545284.f1.docx-0-Collagen_Fibril_Organization
Caption: Table S1: the list of abbreviation of Figure 4  Click here for additional data file
Genes (32): ACSL1, ADAMTS14, ADAMTS2, ANXA2, APBB1, APP, ATP7A, BCL3, COL1A1, COL1A2, COL3A1, COL5A1, COL5A2, ELF3, ELN, FBLN1, ITGA8, LGALS3, LOXL2, NID1, OLFML2A, OLFML2B, PXDN, SERPINH1, SLC2A1, SLC2A2, SMOC2, SOX9, SPINT1, TGFB2, TNFRSF11B, TSPO
